Source: Rummagene, which extracts columns of genes from supplementary tables. Genes are given as human symbols even where the study used another organism, and not in the table's order.

Genes (7): EXOSC1 EXOSC6 MRPL28 EXOSC9 EXOSC2 EXOSC10 EXOSC8
Column: main.nxml-Table_1-Patient_ID

Genes (200): APCDD1 ANXA7 TGFBI APOD HSPB1 EMP1 SAT1 SLC25A5 PLAC9 CCND2 PRPS2 FXYD5 ITM2B CEBPD MFAP2 CETN2 FBLN1 STOM ZBTB16 TTC3 KLF4 NPW NFKBIA LGALS3 APOC1 CEBPB TPBG SLC2A8 COL1A2 ISOC1 CRABP2 PDLIM1 AHCY TMEM37 PALLD HMGN1 SFRP1 IL15 CHLSN YBX3 GNLY SH3BGRL3 SERPINF1 AR PNRC1 TCF4 INAFM1 SDC2 UBE2L6 S100A6 TMEM98 WFDC1 TSPO RORB HSPA1A TGM2 CDH11 PPIC TIMP1 ALDH1A3 LAMB1 LMCD1 DCN ADAM12 CTSH PMEPA1 PGRMC1 CKB TSC22D1 TCEAL7 MXRA7 IGFBP5 RRAS ZBTB38 DKK1 ARID5B MAP2K2 EPDR1 LDHA C1S MDK AKAP13 FABP5 HSPB6 MARCKSL1 MTHFD2 CPQ PTGDS MFGE8 HMGN2 SERPING1 HLA-B TRIOBP PLIN2 PCSK5 IER3 RAMP2 ZNF22 PRSS23 FN1 FHL2 CRISPLD2 HAND2 MGP MME ASAH1 KRT19 PLPP3 HINT2 NPC2 SFRP4 PTCH1 NNMT TPPP3 ESR1 TIMP3 CCN2 C11orf96 NFKBIZ CDCA7 PDGFRA ENG DIO2 MRPS6 ZBTB20 TAGLN2 IGFBP2 SLC39A7 PLEKHH2 PHLDB1 SPTSSA CRYAB H2AZ2 ELN WLS MYC GLUL CD24 NAMPT TYMP SELENOP PTN RHOBTB3 ARPC1B CFD HSPA1B IDH2 MGST1 ALDH1A1 ID4 CLEC11A CBX1 STMN1 RAI14 ZNF704 SRP9 FBLN2 MEDAG THY1 SOD2 HYAL2 BBLN TAX1BP3 PAMR1 CSRNP1 ID2 NREP ECM1 NID1 MT2A COL4A2 ADISSP ATP2B1 PARM1 TSHZ2 APOE SMARCB1 COL4A1 S100A4 ZEB1 GJA1 F10 FSCN1 EDNRA MMP11 HMGB2 C1R MRGPRF PGR MEST CD81 FJX1 HLA-A COL18A1 RBP7 OGN TMED9 QPRT LY6E CST3
Column: mmc2.xlsx-Menstrual_Featrue_genes-Unnamed_7

Genes (423): ADAMTS2 APOC1 FGFR1 C1QTNF6 MXRA7 PRDM1 CSRNP1 FBLN2 ADAMTS9 ARPC1B UROS MAPK6 PLEC USP11 WFDC1 GGT5 RARRES2 TIMP1 MAOB MMP14 CD59 TGFBI ECE1 CCND2 GJD3 ATP2B1 SERPINF1 HYAL2 FILIP1L LOX FTL C12orf75 HMGN1 SAT1 C1S MLLT11 F13A1 DKK3 SLC25A5 OGN TAP1 BCAT1 SPTSSA TMEM176B NFKB1 SEMA5A CDCA7 TSC22D3 MGST1 MRGPRF ICAM1 PTCH1 HSPA1B MED13L PHLDA1 C11orf96 ITGB8 PTPA THY1 ITGAV ID2 SOD2 C2 CST3 CD46 VWA1 BBLN ACTN4 EDNRA EPS8 LAMC1 KCNK6 NNMT ANXA7 LAMA4 PNRC1 TCF4 ANTXR2 RNF213 NFKBIA FNDC3B CRISPLD2 GJA1 SPSB1 CHLSN MYO10 ACTA2 VCAN CDC42EP4 SLC5A3 SULF1 PLIN2 CXCL8 TNFRSF12A PCSK5 ADM PLAT HIPK3 S100A6 GPRC5B FLNA DES TMEM176A GREB1 PDPN TUT4 TAGLN2 METRN TUBA1A MAP1LC3B CPQ CLIC4 FAP STOM APCDD1 UBE2L6 ZBTB38 SH3BGRL3 CRABP2 UAP1 ADAMTS1 FN1 MMP21 MME IL15 COL18A1 GLRX SLC2A8 PGR SLF2 CFAP410 ASAH1 SNCAIP HSPH1 SLC7A8 RASD1 VPS13C FBLN1 FXYD5 FAM3C TSHZ2 CDH11 H2AZ2 TUNAR ADAMTS5 ADAM12 SPTBN1 FOXP1 CKB KRT19 CTSH CEBPB NCOA7 PLAAT4 TMED9 PLEKHH2 EFEMP1 TGIF1 HMOX1 TFPI KLF9 EMP1 NES REL GPNMB EPDR1 S100A4 LAGE3 HAND2 CFH SRP9 RAP1B TUBB2A ELN CRYAB NDRG1 TCF7L2 DHRS3 SOD3 PDLIM1 ARID5B XAF1 STMN1 MYC POLR3G H4C3 IER3 QPRT ITM2B PPIC PTGDS LTBP1 TSPAN9 PRLR ALDH1A3 LAMA2 P2RY14 PROK1 RIOK3 LCP1 PROCR LAMB1 ADISSP VWC2 MDK TMEM37 TMBIM1 APOD ZBTB20 PYCR1 PLPP3 HMGB2 SLC16A1 GNLY FKBP9 MAP4K4 MARCKSL1 HES1 RHOBTB3 HSPA1A MAF ASAP1 ACP5 CLEC11A MAGEF1 TGM2 PGRMC1 PSMB9 CDKN1C UTRN MMP23B PLAC9 CLDN10 PAM SERPINE2 VGLL4 ADRA2C SMARCB1 YBX3 LGALS3 GEM SPIN1 INHBA IGF1R MFAP2 TIMP2 HINT2 SVIL TIMP3 BEX4 LY6E FBXO32 ESR1 F10 BAG2 FKBP5 FOXO1 ITGA1 TIPARP SKIC3 AKAP12 EMILIN2 ENG ISOC1 CTHRC1 F2R PRXL2A MYH9 TYMP LGALS9 FJX1 SLC39A7 SLC40A1 CYB5A MEST MT1X PLGRKT CNPY4 CD81 HSPB1 C1orf21 FSCN1 PAMR1 AKAP13 ERBIN SDC2 P3H2 ENPP1 HSPB6 THBS2 CCL2 MMP11 RAMP2 ABI3BP TCEAL7 FTH1 INSR ADAM10 PALMD C1R PHLDB1 EVA1C IDH2 RFTN1 GAS1 ERC2 CEP350 TSPO2 MCC LAMC3 TMEM98 RBP7 TTC3 TSC22D1 MYOF COL7A1 MEDAG ITPRIPL2 COL4A1 RAB7A AHCY RAI14 CETN2 MYLK DIO2 TNFAIP2 TAGLN LMCD1 SGCE COLEC11 MRPS6 SYMPK PMAIP1 TPP1 GNG4 CDKN1A CCDC28B NPW PARP14 JAZF1 CBX1 TNS1 PRSS23 NREP SDC3 ECM1 SELENOP BCAR1 FAM89A LMOD1 HOMER1 TCIM TEAD1 TNFAIP3 ALDH1A1 ZNF704 CD82 PHLDA2 WLS TNC SFRP4 ANKRD28 TAX1BP3 SFRP1 MAN1A1 SERPING1 PARM1 FABP5 NLGN4X ASCC3 RORB GLS FHL2 PMEPA1 PAPLN LTBP4 CTNNAL1 PLAGL1 GADD45A IQGAP1 CXCL2 RGS2 GPR137B PAEP IGFBP5 MT2A INAFM1 LDHA APOE PRPS2 MTHFD2 RARRES1 PTN IGFBP7 ETS2 AR RASGRP2 PDGFRA YIPF2 C3 MGP ZBTB16 SYNPO2 LIMS1 DKK1 KDELR3 ITGB5 TPPP3 CDH13 HLA-B IGFBP2 CD24 SRGN HMGN2 CFD A2M TPBG MT1E BTBD3 ID4 CEBPD CTSL CCN2
Column: mmc3.xlsx-EnS_fourgroup_markersFC1-Table_S2_Overexpressed_genes_for_the_eutopic_and_ectopic_endometrial_stromal_cells_at_different_mentrual_phases_related_to_Figure_2

Genes (478): PGRMC1 MYC SRGN SPTSSA DKK1 MED13L CDKN1C RAMP2 ARID5B LUM CTSL PRXL2A RAP1B ADM GGT5 ADAMTS9 KLF9 LAMC1 TMEM176B IGFBP6 DKK3 LOX TYMP MMP14 PCSK5 DST CYB5A TMEM98 EPS8 F2R C11orf96 CDCA7 CD82 MRPS6 A2M MAF ABI3BP HOMER1 LAMB1 ITGAV ISOC1 ANTXR1 GNG4 NES PMEPA1 PLGRKT PMAIP1 EFEMP1 ADAM10 VGLL4 UBE2L6 HSPB1 TSHZ2 CNN2 RARRES2 OGN WTAP CTNNAL1 BAX PDGFRB C1QTNF6 FKBP5 CALD1 PTN SGCE HMGN2 ADRA2C FXYD5 PHLDA1 NLGN4X ATP2B1 RNF213 NREP F10 ADISSP XAF1 NCOA7 ALDH1A1 SLC2A8 LGALS9 CBX1 C12orf75 CDKN1A CITED2 INSR NDRG1 RFTN1 CLDN10 MME APCDD1 VPS13C FTH1 PTPA CEBPB CD46 WFDC1 BBLN TIMP3 GREB1 PROK1 MGST1 ARPC1B AEBP1 LPP PGR GPNMB FAP TAGLN RASGRP2 PXDN KLF10 ITGB1 METRN CFAP410 RND3 HSPB6 H2AZ2 MDK ZBTB38 SEMA5A CCND2 ITGA1 SLC25A5 PHLDA2 COL6A3 RARRES1 SLC5A3 GPR137B GABARAPL1 PKIG MAP1LC3B NNMT GADD45A FLNA ECM1 TNFRSF12A PIM3 CFD ANKRD28 COL4A2 PLAC9 SPSB1 HMOX1 MARCKSL1 HSPA1A TIMP2 ITGB5 ITPRIPL2 FGFR1 ZBTB20 MFAP2 IRS2 SULF1 IGFBP2 BGN UROS GJA1 F13A1 ARIH1 HTRA1 IGF1R FILIP1L CTSB PLAAT4 PRPS2 DPYSL2 LAMC3 BCAR1 DCN FN1 ID2 CUX1 PAPLN PNRC1 BCAT1 CEP350 TSPO MAGEF1 MYH9 CLEC11A TIMP1 DES SPON2 CCL2 SERPINF1 VWC2 CEBPD FSCN1 PSMB9 STOM EMILIN2 APOC1 ITM2B VCAN ZEB1 IGFBP5 MAPK6 MTHFD2 KCNK6 GPRC5B PDGFRA CTHRC1 CTSH TCEAL7 CHLSN TAP1 ESR1 TPBG PALMD EVA1C MCC VCL IER3 EDNRA APOD MAN1A1 FABP5 TNFAIP2 ELN HIF1A PYCR1 ADAMTS1 TUT4 CCDC28B SMARCB1 TTC3 RBP7 PDPN HES1 PLAGL1 SRP9 INAFM1 ASAP1 PHLDB1 NID1 CD24 SFRP1 CSRNP1 SOX4 HSPA1B LIMS1 FNDC3B CLEC2B NFKB1 HIPK3 ECE1 MT-ND4L AKAP12 TMEM176A SERPINE2 HAND2 PARM1 PLEC TSC22D3 P3H2 RIOK3 AKAP13 TMBIM1 IL1R1 TPP1 SLF2 USP11 CD59 C1S CHMP1B FAM3C ETS2 CRYAB CTSK TMED9 PLPP3 C1R WNT2 PARP14 RASD1 CAST LMCD1 WLS MT1X SERPING1 UAP1 APOE ACTA2 HINT2 NFKBIZ JAZF1 TAX1BP3 IGFBP3 HMGN1 MEST FHL2 TGM2 GLS DHRS3 LTBP4 BAG2 ITGB8 BTBD3 TCF7L2 PAEP MYOF HYAL2 YBX3 THY1 TNC MAP4K4 SKIC3 CST3 CPQ HSPH1 SFRP4 PLIN2 CRISPLD2 PLAT TNFAIP3 COL7A1 TSC22D1 RAI14 FBN1 GNLY EMP1 MMP11 COL5A2 ENG ASAH1 PTCH1 AR SDC3 HMGB2 COL14A1 PDLIM1 INHBA SPTBN1 SYNPO2 TPPP3 TCIM TAGLN2 EPDR1 LTBP1 CXCL2 PPIC LDHA VWA1 CTSD PRDM1 ZNF704 HLA-B SLC39A7 GLRX SLC7A8 GAS1 KDELR3 LGALS3 FTL CD81 CCN2 CRABP2 ALDH1A3 IL15 CLIC4 TIPARP CDC42EP4 ANXA7 NPC2 TGIF1 IQGAP1 RHOBTB3 TCF4 TUNAR PRLR AHCY PRSS23 LCP1 P2RY14 ADAM12 TNS1 CKB ZBTB16 MAOB MGP TUBB2A NPW FOXP1 H4C3 CDH13 PAMR1 IGF2 ACTN4 LAGE3 SNCAIP RAB7A SLC40A1 SAT1 UTRN SYMPK ASCC3 MFAP4 NBL1 BEX4 FBLN2 TSPAN9 S100A6 SOD3 S100A4 PTGDS COL4A1 ANTXR2 TMEM37 C1orf21 CNPY4 FERMT2 FAM89A FJX1 ENPP1 ICAM1 RORB PROCR ERBIN LAMA4 LMOD1 MT1E CETN2 FBXO32 LAMA2 SVIL CXCL8 KLF6 B2M CFH FKBP9 MYLK ADAMTS2 RGS2 SPIN1 SELENOP GEM PAM GLUL TUBA1A SH3BGRL3 COL18A1 TFPI NAMPT REL DIO2 PLEKHH2 MLLT11 ID4 IGFBP7 CLMP KRT19 C3 MMP2 FBLN1 C2 SDC2 YIPF2 ACP5 MYO10 MT2A SLC16A1 IL6ST COLEC11 CDH11 QPRT NFKBIA TGFBI MXRA7 FOXO1 WNT5A TEAD1 MEDAG MRGPRF SOD2 STMN1 THBS2 IDH2 LY6E
Column: mmc3.xlsx-EnS_fourgroup_markersFC1-Unnamed_7

Paper: PMC11770218
